Paper: PMC3532190
Gene lists read by software from the paper's tables and supplementary files (Rummagene). Names were converted to human gene symbols, whatever the organism studied; row order is not kept.

Column: 1471-2164-13-357-S3.xlsx-Starbase_targets-Gene_symbol
Caption: or more of the ten most selectively exported miRNAs are listed in Additional file **3**  Additional file 3Table S3. Target predictions  Click here for file
Genes (1931): AARS1, ABCF1, ABCF2, ABHD13, ABI1, ABLIM1, ACADSB, ACAP2, ACBD3, ACBD5, ACBD6, ACD, ACSL4, ACTG1, ACTL6A, ACTR2, ACVR1B, ACVR2A, ACVR2B, ACYP1, ADAM10, ADAM19, ADARB1, ADD1, ADD3, ADGRA2, ADGRL2, ADIPOR1, ADIPOR2, ADK, ADNP, ADNP2, ADO, ADRB1, AEN, AFF1, AFF4, AGFG1, AGO4, AGPAT1, AGPAT5, AIRIM, AKAP11, AKAP19, AKT1S1, AKT3, ALCAM, ALDH1A2, ALG1, ALG8, AMMECR1L, AMPH, ANAPC16, ANKHD1, ANKMY2, ANKRD12, ANKRD13A, ANKRD13C, ANKRD17, ANKRD27, ANKRD34A, ANKRD54, AOC2, AOC3, AP1G1, AP1S1, AP2A1, AP2B1, AP2M1, AP3M1, AP3M2, AP3S2, APBB3, APC, APH1A, APLP1, APMAP, APOLD1, APPL1, ARAP2, ARCN1, AREL1, ARF1, ARFGEF3, ARFIP1, ARG2, ARGLU1, ARHGAP12, ARHGAP19, ARHGAP20, ARHGAP5, ARHGAP8, ARID2, ARID5B, ARK2N, ARL13B, ARL3, ARL6IP1, ARL6IP5, ARL8A, ARL8B, ARMC1, ARMC5, ARPC4, ARPC5, ARPP19, ARRDC3, ARRDC4, ASAP1, ASH1L, ASXL2, ATF3, ATF5, ATF7, ATF7IP, ATG12, ATG13, ATG9A, ATN1, ATP10D, ATP11A, ATP1B1, ATP2B1, ATP5MC2, ATP5MJ, ATP6V1A, ATP6V1B2, ATP6V1C2, ATP6V1G1, ATXN1, ATXN3, AURKA, AUTS2, AZIN1, BABAM2, BACH1, BAG4, BAG5, BANF1, BASP1, BATF3, BAX, BAZ1A, BAZ2A, BCAT1, BCCIP, BCL11A, BCL2, BCL2L13, BCL2L2, BCL9, BCLAF1, BCOR, BEX4, BHLHE41, BIRC5, BIVM, BLCAP, BMP6, BMPR2, BNC2, BNIP2, BPTF, BRD1, BRD10, BRPF1, BRWD1, BSCL2, BSDC1, BTAF1, BTBD1, BTBD10, BTBD3, BTF3L4, BTG1, BTG2, BTN3A1, BUB3, C10orf88, C18orf32, C1orf21, C1orf52, C21orf91, C2orf69, C5orf15, C5orf24, C6orf120, C6orf62, C9orf40, CAAP1, CAB39, CACNB1, CACNB4, CADM1, CALCRL, CALD1, CALM1, CALM3, CAMK2D, CAMK2G, CAMKK2, CAMSAP1, CAMSAP2, CAMTA1, CAND1, CANX, CAPZA1, CAPZA2, CAPZB, CARD10, CARD8, CASC3, CASK, CASP3, CAST, CAV2, CAVIN1, CBFB, CBL, CBX1, CBX3, CBX4, CCAR1, CCDC117, CCDC125, CCDC150, CCDC18, CCDC186, CCDC25, CCDC43, CCDC6, CCDC82, CCDC85B, CCDC91, CCDC92, CCNA2, CCNB1, CCND1, CCND2, CCND3, CCNE2, CCNF, CCNJ, CCNT2, CCSAP, CCT3, CD164, CD2AP, CD320, CD55, CD59, CDC20B, CDC34, CDC37, CDC42SE2, CDC50A, CDCA4, CDH2, CDK12, CDK16, CDK17, CDK19, CDK6, CDKL2, CDKN1A, CDKN1B, CDKN2AIP, CDKN2B, CDV3, CEBPB, CEBPZ, CELF2, CELSR3, CEP120, CEP192, CEP20, CEP41, CEP55, CEP57L1, CERS5, CERS6, CETN2, CFAP20, CFAP298, CFL2, CGGBP1, CGN, CHAC1, CHD1, CHD2, CHD4, CHD6, CHD7, CHIC1, CHST15, CHSY1, CHTF8, CIRBP, CISD1, CITED2, CIZ1, CKAP5, CKS1B, CLASP1, CLASP2, CLDN1, CLDN12, CLGN, CLIC1, CLIC4, CLK1, CLK4, CLPX, CLTA, CMPK1, CMTM4, CMTM6, CNBP, CNIH1, CNIH4, CNNM3, CNOT6, CNOT6L, CNOT7, CNPPD1, CNPY4, CNTNAP2, COG3, COLEC12, COLGALT2, COPS2, COPS4, COPS6, COPS8, COQ10B, CPD, CPEB2, CPEB4, CR2, CREBL2, CREBZF, CRIPT, CRK, CRKL, CRTC3, CRYZL1, CS, CSDE1, CSNK1E, CSNK1G1, CSNK1G3, CTCF, CTDNEP1, CTDSP1, CTDSPL, CTDSPL2, CTH, CTNNA1, CTNNB1, CTNND1, CTTN, CUL1, CUL3, CUL4A, CUL5, CUX1, CYBRD1, CYLD, CYP1B1, CYRIB, DAG1, DAZAP1, DBF4, DBNDD2, DBT, DCAF10, DCAF12, DCAF7, DCAF8, DCBLD2, DCP1A, DCP2, DCTN4, DCTPP1, DCUN1D1, DCUN1D5, DDR1, DDX21, DDX3X, DEDD, DEK, DENND2B, DESI2, DHCR24, DHRS3, DHX15, DHX9, DIAPH2, DIP2B, DIXDC1, DLG5, DLGAP2, DLX1, DNAJA2, DNAJB1, DNAJB4, DNAJB9, DNAJC16, DNAJC24, DNAJC7, DOCK4, DOLPP1, DOP1A, DPY19L4, DR1, DRG1, DSC2, DSC3, DSTYK, DTD2, DTNA, DUSP10, DUSP16, DUSP3, DUSP8, DYM, DYRK1A, DYRK4, E2F1, E2F2, E2F3, E2F7, EAF1, EDA2R, EDEM3, EDRF1, EEF1AKMT2, EEIG1, EFCAB14, EFNB2, EGLN3, EGR1, EI24, EIF1, EIF2B1, EIF2S3, EIF3B, EIF4G1, EIF4G2, EIF4H, EIF5, EIF5A2, ELAVL1, ELF2, ELL, ELMO2, ELMOD2, ELOVL4, ELOVL5, ELP1, EMC4, EMC6, EML4, EMSY, EN2, ENAH, ENOX2, ENPP4, ENPP5, ENSA, EOGT, EP300, EPB41L1, EPB41L3, EPC1, EPHA7, EPN2, ERAP1, ERBIN, ERC1, ERI3, ERLEC1, ERLIN1, ERO1A, ERP44, ESCO1, ETF1, ETV1, EVI5L, EXOC5, EXOC8, EYA4, F11R, FAABTP, FAAP24, FAF1, FAF2, FAM114A2, FAM117B, FAM120A, FAM135A, FAM13A, FAM168A, FAM168B, FAM184A, FAM199X, FAM217B, FAM219B, FAM221A, FAM222B, FAM53B, FAM53C, FAM8A1, FANCF, FASTKD2, FAT1, FBLN5, FBXL2, FBXL5, FBXO11, FBXO17, FBXO21, FBXO28, FBXO3, FBXO33, FBXO34, FBXO45, FBXO5, FBXW2, FBXW7, FGF18, FHIP1A, FHIP1B, FHIP2A, FJX1, FMNL2, FMR1, FNDC3A, FNDC3B, FNIP1, FNIP2, FNTA, FOXF2, FOXJ2, FOXJ3, FOXK2, FOXN2, FOXN3, FOXO1, FOXP1, FRS2, FRYL, FRZB, FSTL1, FTO, FUBP3, FUNDC2, FUT8, FXR1, FXYD5, FYCO1, FYN, FZD1, FZD3, FZD6, G3BP1, G3BP2, GAB1, GABARAPL1, GAD1, GALNT1, GALNT13, GALNT3, GAN, GANAB, GAPVD1, GATAD2B, GATD1, GCC2, GDE1, GDF6, GDI1, GEMIN5, GET4, GGA3, GGNBP2, GGPS1, GHITM, GID4, GIGYF1, GINS3, GIT1, GJC1, GK5, GLCE, GLI3, GLIPR1, GLS, GLS2, GMFB, GMNN, GNAI1, GNAI2, GNAS, GNB1, GNL3L, GNPDA1, GOLPH3, GOLPH3L, GOLT1B, GORASP2, GOSR1, GPBP1L1, GPC6, GPCPD1, GPM6B, GPR137B, GRAMD2B, GRB10, GRHL1, GRINA, GRK2, GRPEL2, GSE1, GSPT1, GTF2A1, GTF2B, GTF3C2, GTF3C6, GTPBP2, GTPBP4, H2AZ2, H3-3B, H4C4, HACD3, HACE1, HADHB, HAPSTR1, HAT1, HDAC4, HDAC6, HDDC2, HDGF, HECA, HECTD1, HELLS, HEXIM1, HEY1, HEY2, HGS, HIC2, HIF1A, HIPK1, HIPK2, HIPK3, HIVEP2, HK2, HLCS, HMG20A, HMGA2, HMGB3, HMGCS1, HMMR, HNRNPA0, HNRNPA1, HNRNPA3, HNRNPC, HNRNPDL, HNRNPF, HNRNPH1, HNRNPH3, HNRNPK, HNRNPU, HNRNPUL1, HOMER1, HOOK1, HOXA10, HOXA3, HOXA7, HOXB6, HOXB8, HOXC6, HOXC9, HOXD1, HOXD13, HOXD8, HP1BP3, HROB, HS3ST3B1, HS6ST2, HSP90B1, HSPA13, HSPA4, HSPE1, HYOU1, ICMT, ID4, IDH1, IDH3A, IDS, IER5, IFNGR1, IGDCC3, IGF1R, IGF2BP1, IGSF3, IKZF4, ILF3, IMPACT, INCENP, ING3, INSIG1, INSIG2, IP6K1, IPO5, IQGAP1, IREB2, IRF2BP1, IRF2BP2, IRS2, ISL2, ITFG2, ITGAV, ITGB8, ITM2B, ITPR3, ITPRID2, ITPRIP, IVNS1ABP, JADE2, JAK1, JAKMIP2, JARID2, JAZF1, JUND, KAT6A, KATNAL1, KATNBL1, KBTBD3, KBTBD4, KBTBD6, KCMF1, KCNJ14, KCNJ2, KCNQ5, KCTD12, KCTD15, KCTD20, KCTD3, KCTD6, KDELR2, KDM2A, KDM3B, KDM4A, KDM5A, KDM5C, KDM6B, KDM7A, KHDRBS1, KIAA1191, KIAA1549, KIF1C, KIF21A, KIF23, KIF2A, KIF2C, KIF3B, KIF4A, KIF5A, KIF5C, KITLG, KLC2, KLF10, KLF11, KLF12, KLF13, KLF4, KLF6, KLF9, KLHDC10, KLHL20, KLHL24, KLHL27, KLHL28, KLHL42, KMT2A, KMT2E, KMT5B, KPNA1, KPNA6, KRAS, KRCC1, KRT10, L2HGDH, LAMC1, LAMP1, LAMP2, LAPTM4A, LARP1B, LARP4, LARS1, LATS2, LBR, LCLAT1, LCOR, LDB3, LDLRAP1, LEPROTL1, LGR4, LHFPL4, LIFR, LIN28B, LIN7C, LIN9, LITAF, LIX1L, LLGL2, LMBR1, LMBR1L, LMNB2, LMO4, LMTK2, LONRF1, LOXL3, LPIN1, LPP, LRIF1, LRP10, LRP12, LRP8, LRRC1, LRRC57, LRRTM2, LSM12, LSM14B, LSMEM2, LUC7L2, LUZP1, LYRM4, LYSMD3, MAF, MAF1, MAGED1, MAGT1, MAK, MAL2, MAML1, MAML3, MAN1A1, MANEA, MAP1B, MAP2K1, MAP2K4, MAP2K7, MAP3K1, MAP3K12, MAP3K2, MAP3K20, MAP3K3, MAP3K5, MAP4K5, MAP7, MAPK1, MAPK9, MAPKAPK2, MAPKBP1, MARCHF3, MARCHF5, MARCHF6, MARCHF9, MARCKS, MARCKSL1, MARK1, MARK3, MAT2A, MATCAP2, MAX, MBD1, MBD5, MBD6, MBNL1, MBNL3, MBOAT1, MCAT, MCL1, MCU, MDFIC, MEA1, MED1, MED13, MED22, MED27, MEF2D, MEGF9, MEIS2, METTL9, MEX3B, MEX3C, MFAP3L, MFF, MGAT4A, MGME1, MGRN1, MIA3, MIB1, MIDEAS, MIER1, MIER3, MINDY3, MKLN1, MKNK2, MKRN3, MMD, MMGT1, MN1, MOB1A, MOB2, MOB4, MORC3, MORC4, MORF4L2, MOV10, MPHOSPH6, MPHOSPH9, MPPE1, MPZL1, MREG, MRFAP1, MRGBP, MRM2, MRPL17, MRPL19, MRPL24, MRPL3, MRPL42, MRPL9, MRPS18B, MRPS23, MRPS25, MRPS27, MRTFB, MSANTD4, MSL1, MSL2, MSRB3, MTAP, MTCH1, MTCH2, MTDH, MTERF4, MTF1, MTF2, MTFR1L, MTHFD2, MTHFD2L, MTMR12, MTMR2, MTMR4, MTMR6, MTPN, MTREX, MTX3, MXD1, MXD4, MXI1, MYB, MYCL, MYEF2, MYL6B, MYLIP, MYO1B, MYO6, MZT1, N4BP1, NAA16, NAA25, NAA30, NAA50, NAB1, NAF1, NANP, NAP1L1, NAPB, NBPF15, NBR1, NCAM1, NCK2, NCKAP1, NDC1, NDE1, NDEL1, NDRG2, NDUFA9, NDUFC2, NDUFS3, NECAB1, NECAP1, NEDD4, NEDD4L, NEMP1, NEO1, NET1, NEURL4, NF1, NF2, NFAT5, NFATC3, NFE2L2, NFIA, NFIB, NFS1, NFX1, NFYA, NHLRC3, NIBAN1, NID1, NIF3L1, NIN, NKAPD1, NKRF, NLN, NME1, NOAZFP, NONO, NOTCH2, NPEPPS, NPNT, NPR3, NPTN, NPTX1, NR1D1, NR1D2, NR1H2, NR2C2, NR2C2AP, NR2F2, NR2F6, NR3C1, NRARP, NRBF2, NRBP1, NRF1, NRP1, NSL1, NTPCR, NUAK1, NUBPL, NUDT11, NUFIP2, NUMB, NUMBL, NUP188, NUP58, NUS1, NYAP1, OARD1, OAT, OCIAD1, OCRL, ODC1, OGT, OLA1, ONECUT2, ORC2, ORC5, ORC6, OSBP, OSBP2, OSBPL8, OSBPL9, OSTC, OTUB1, OTUD3, OTUD4, OTX1, OXA1L, PA2G4, PABPN1, PAFAH1B1, PAFAH1B2, PAG1, PAGR1, PAICS, PAK1, PAK2, PAK3, PAK5, PALLD, PALM2AKAP2, PALS1, PAN3, PANK1, PAPOLA, PAPOLG, PARD6B, PARK7, PATL1, PATZ1, PAWR, PBRM1, PBX3, PCGF3, PCGF5, PCLAF, PCMTD1, PCNP, PCTP, PDCD4, PDCD6IP, PDCL, PDE12, PDE4B, PDE8A, PDGFA, PDIA6, PDIK1L, PDS5A, PDS5B, PDXDC1, PDXK, PEA15, PEDS1, PEG10, PELI1, PER1, PERP, PFN2, PGAP1, PGAP4, PGGT1B, PGM2L1, PGRMC2, PHAF1, PHF11, PHF12, PHF3, PHF6, PHF8, PHLDA3, PHLPP2, PIEZO1, PIGA, PIGB, PIGG, PIGH, PIGK, PIGS, PIK3C2A, PIK3CD, PIK3R3, PIK3R6, PIM1, PIM3, PINX1, PIP4K2A, PIP4K2B, PIP4P1, PIP4P2, PITHD1, PITPNB, PITX2, PKM, PKN2, PLAG1, PLEKHA1, PLEKHA5, PLEKHG3, PLP2, PLPP6, PLSCR4, PMAIP1, PMEPA1, PMFBP1, PNN, PNRC1, POGK, POGLUT1, POGLUT3, POLDIP2, POLDIP3, POLE3, POLR1A, POLR1C, POLR3D, POLR3F, POP7, POPDC1, POU3F2, PPARA, PPARD, PPIL4, PPM1B, PPP1CC, PPP1R10, PPP1R11, PPP1R12B, PPP1R14C, PPP1R15B, PPP1R2, PPP1R8, PPP2CA, PPP2CB, PPP2R1A, PPP2R5A, PPP2R5C, PPP3R1, PPP4R1, PPP6R3, PPTC7, PPWD1, PRCP, PRDM13, PRDM2, PREB, PRELID3B, PREPL, PRICKLE1, PRKAB1, PRKAB2, PRKAR1A, PRKCE, PRKCQ, PRMT3, PRNP, PROSER1, PRPF38B, PRPS1, PRR3, PRRC1, PRRC2B, PRRG1, PRXL2A, PSEN1, PSIP1, PSMA6, PSMD1, PSMD11, PSMD3, PSME3, PSMG2, PTBP2, PTEN, PTER, PTGES3, PTGFRN, PTGR3, PTP4A1, PTPN1, PTPN14, PTPN4, PTPRF, PTPRJ, PUM1, PUM2, PURA, PURB, PXMP4, PXT1, PXYLP1, PYGO2, QKI, QSER1, QSOX2, RAB10, RAB11A, RAB14, RAB1A, RAB21, RAB22A, RAB2B, RAB31, RAB3IP, RAB5A, RAB5B, RAB5C, RAB6A, RAB8B, RABGEF1, RABL3, RAC1, RAD21, RAD23B, RAD51, RAD54L, RAD9A, RADX, RAI14, RALGPS1, RANBP2, RANBP6, RAP1GAP2, RAP2C, RAPGEF5, RAPH1, RARB, RASL11B, RAVER1, RAVER2, RB1, RBBP6, RBBP7, RBM12, RBM14, RBM15B, RBM25, RBM47, RBM7, RBSN, RCE1, RCHY1, RCOR1, RDX, REEP1, REEP3, RELL1, RERE, REX1BD, RFC3, RFC5, RFFL, RFK, RGS16, RHBDD1, RHEB, RHOA, RHOBTB1, RHOBTB3, RIC8B, RICTOR, RIF1, RIMOC1, RIOX1, RIPK4, RIT1, RLF, RLIM, RMND5A, RNASEH2C, RNF10, RNF103, RNF11, RNF114, RNF115, RNF122, RNF126, RNF138, RNF14, RNF145, RNF146, RNF185, RNF2, RNF26, RNF38, RNF39, RNF41, RNF7, RNFT1, RNMT, RNPC3, ROBO1, RP2, RPH3AL, RPRD1B, RPRM, RPS6KA3, RPS6KA5, RPS6KB1, RRBP1, RRM2B, RRN3, RSBN1, RSRC2, RSRP1, RTCB, RTL10, RTL6, RTL8A, RTL8C, RTN4, RUFY2, RYBP, S100PBP, S1PR1, SACS, SALL2, SAMD10, SAMD4B, SAMD8, SAMTOR, SAP18, SAP30BP, SAR1A, SARAF, SART3, SATB2, SAV1, SAXO6, SC5D, SCAF11, SCAF4, SCAF8, SCAMP4, SCD, SCML1, SCML2, SCN8A, SCYL2, SDC4, SDCBP, SEC11A, SEC22B, SEC22C, SEC23A, SEC24B, SEC61A1, SEC61A2, SEC63, SEH1L, SELENOF, SELENOI, SELENOT, SELENOV, SEMA3A, SEMA4C, SEMA6A, SEMA6B, SENP1, SERBP1, SERP1, SERPINB6, SERTAD1, SERTAD2, SESN3, SETD2, SETD5, SETD7, SETD9, SF1, SF3B3, SFXN2, SGCB, SGK1, SGMS1, SGPP1, SH3BGRL, SH3BGRL2, SHCBP1, SHOC2, SHPRH, SHTN1, SIAH2, SIK1, SIN3A, SIN3B, SIX1, SIX4, SKA3, SKI, SKP1, SLC10A3, SLC12A2, SLC16A9, SLC1A3, SLC1A5, SLC20A1, SLC23A2, SLC25A15, SLC25A26, SLC25A34, SLC25A37, SLC25A44, SLC26A2, SLC29A1, SLC29A2, SLC2A3, SLC30A7, SLC31A2, SLC35E1, SLC35F1, SLC35F2, SLC35F3, SLC35G1, SLC37A3, SLC38A1, SLC38A2, SLC38A7, SLC38A9, SLC39A1, SLC39A10, SLC41A1, SLC43A1, SLC48A1, SLC49A4, SLC5A3, SLC6A6, SLC6A8, SLC71A1, SLC7A1, SLC7A11, SLC7A2, SLC7A6, SLC7A7, SLC9A6, SLFN11, SLK, SLMAP, SMAD4, SMAD5, SMAD7, SMAP1, SMAP2, SMARCAD1, SMARCC1, SMARCD1, SMARCD2, SMARCE1, SMC1A, SMC4, SMG1, SMG7, SMNDC1, SMPD4, SNAP29, SNIP1, SNTB2, SNW1, SNX15, SNX2, SNX3, SNX4, SNX6, SNX9, SOBP, SOCS1, SOCS4, SOCS5, SOCS6, SOD2, SON, SOX4, SOX7, SP1, SP2, SP4, SP8, SPAG9, SPARC, SPAST, SPATA2, SPEN, SPIN4, SPIRE1, SPOP, SPOPL, SPRED1, SPTY2D1, SRC, SREK1IP1, SRF, SRGAP2, SRP19, SRPK1, SRPK2, SRPRA, SRRM2, SRSF1, SRSF10, SRSF2, SRSF3, SRSF6, SRSF7, SS18, SSX2IP, ST6GALNAC3, STAG2, STAMBPL1, STARD7, STAU1, STK24, STK26, STK38, STK38L, STK4, STK40, STRN3, STT3A, STX12, STX6, STX7, SUB1, SUCO, SUN1, SUPT16H, SUPT6H, SUPT7L, SUV39H1, SUZ12, SV2A, SYBU, SYPL1, SYT3, TAB1, TAB2, TADA1, TADA2B, TAF5, TAF5L, TANC1, TANC2, TARBP2, TARDBP, TASOR2, TBC1D13, TBC1D14, TBC1D20, TBC1D31, TBKBP1, TBL1X, TBP, TCF20, TCF3, TEAD1, TENT2, TENT4A, TENT4B, TENT5C, TET3, TEX2, TEX261, TEX30, TFAP2A, TFAP2C, TFAP4, TFDP1, TFG, TFPI, TFPI2, TFRC, TGIF1, TGOLN2, THAP1, THAP11, THAP4, THUMPD2, TIA1, TIAL1, TIAM1, TICRR, TIMCC, TIMM10B, TIMM17A, TIMM17B, TLE1, TLE4, TM9SF1, TM9SF3, TM9SF4, TMCC1, TMED2, TMED5, TMED7, TMED7-TICAM2, TMED8, TMEM101, TMEM107, TMEM123, TMEM127, TMEM132E, TMEM182, TMEM216, TMEM33, TMEM64, TMEM65, TMEM87A, TMEM9B, TMOD2, TMPO, TMTC3, TMX1, TNFAIP1, TNFRSF10B, TNFRSF10D, TNFRSF12A, TNKS2, TNPO2, TNRC6A, TNRC6B, TOGARAM1, TOLLIP, TOMM6, TOP1, TOX4, TP53, TPD52, TPM4, TPP2, TPPP, TPRG1L, TRA2B, TRAF5, TRAPPC10, TRAPPC3, TRIAP1, TRIB1, TRIB2, TRIB3, TRIM2, TRIM24, TRIM33, TRIM36, TRIM37, TRIM4, TRIM41, TRIM44, TRIM8, TRIP13, TRIT1, TRMT1L, TRMT6, TRPS1, TSC22D3, TSC22D4, TSHZ3, TSKU, TSLP, TSN, TSPAN12, TSPAN13, TSPAN5, TSPYL1, TSPYL4, TTC3, TTC39A, TUBA1C, TWF1, TWSG1, TXLNA, TXNDC5, TXNIP, TXNL1, TYW5, U2AF2, U2SURP, UBA2, UBA6, UBAP2, UBASH3B, UBE2D2, UBE2E3, UBE2K, UBE2M, UBE2N, UBE2Q1, UBE2Q2, UBE2R2, UBE2W, UBE2Z, UBE4B, UBFD1, UBN1, UBN2, UBQLN1, UBQLN2, UBR1, UBTD2, UCK2, UGCG, ULK1, ULK3, UNC119, URGCP, URI1, USP15, USP25, USP3, USP31, USP32, USP37, USP48, USP6NL, UTP14C, UTP4, UVRAG, VAMP2, VAMP3, VAMP8, VANGL1, VAPA, VBP1, VCAN, VCL, VCPIP1, VEGFA, VEZT, VIM, VKORC1L1, VLDLR, VMA21, VMP1, VPS25, VPS26A, VPS37B, VPS4A, VPS4B, VTA1, VWA8, WAC, WASF1, WASF2, WASL, WDFY1, WDR26, WDR37, WDR41, WDR45B, WDR47, WDR62, WDR82, WIPI2, WNT5A, WRNIP1, WTAP, WWC2, XBP1, XIAP, XPO1, XPO7, XPR1, XRN1, YAF2, YARS1, YEATS2, YEATS4, YES1, YIPF5, YME1L1, YOD1, YPEL1, YTHDC1, YTHDF1, YTHDF2, YTHDF3, YWHAE, YWHAG, YWHAH, ZBED4, ZBTB10, ZBTB18, ZBTB2, ZBTB26, ZBTB33, ZBTB34, ZBTB38, ZBTB4, ZBTB41, ZBTB44, ZBTB5, ZBTB6, ZC2HC1A, ZC3H10, ZC3H11A, ZC3H12C, ZC3H7A, ZCCHC14, ZCCHC2, ZCCHC3, ZDBF2, ZDHHC17, ZDHHC18, ZDHHC21, ZEB1, ZEB2, ZFC3H1, ZFHX3, ZFHX4, ZFP30, ZFP91, ZFR, ZFX, ZFYVE21, ZHX1, ZIC2, ZIC5, ZKSCAN1, ZKSCAN8, ZMAT2, ZMPSTE24, ZMYM1, ZMYM4, ZMYND11, ZNF202, ZNF207, ZNF226, ZNF23, ZNF248, ZNF280B, ZNF281, ZNF326, ZNF33A, ZNF345, ZNF346, ZNF398, ZNF410, ZNF431, ZNF445, ZNF451, ZNF507, ZNF512B, ZNF513, ZNF518A, ZNF564, ZNF583, ZNF584, ZNF585A, ZNF586, ZNF618, ZNF624, ZNF638, ZNF644, ZNF664, ZNF706, ZNF709, ZNF74, ZNF793, ZNF830, ZNFX1, ZNHIT3, ZRANB2, ZSCAN12, ZSCAN22, ZXDB
